Paper: PMC7196084
Source: Rummagene, which extracts columns of genes from supplementary tables. Genes are given as human symbols even where the study used another organism, and not in the table's order.

Column: 10565_2019_Article_9504.nxml--Antibody
Caption: After 3 days of stimulation (**1**)  The detailed information of antibodiesCD63CD81TSG101CalnexinCD9AlixGAPDHPCNASurvivinBcl-2BaxPDGFAFGF-2Col IIAggrecanSox9MMP13ADAMTS5TGFB1Smad2/Smad3phospho-Smad2/Smad3Runx2
Genes (12): MMP13 TGFB1 PCNA BCL2 ADAMTS5 CD81 FGF2 CD63 PDGFA TSG101 CD9 GAPDH
